Paper: PMC10813509
Source: Rummagene, which extracts columns of genes from supplementary tables. Genes are given as human symbols even where the study used another organism, and not in the table's order.

Column: cancers-16-00241.nxml-Table_1-Gene
Genes (8): SHC1, BDKRB1, MAP2K2, EGFR, PRKAR1A, PRKACA, ACTB, BDKRB2

Column: cancers-16-00241.nxml-Table_3-GeneSymbol
Genes (10): PIK3CB, MAP2K2, EGFR, GNB1, GNB2, SHC1, MAPK1, PRKCA, PRKAR1A, GNAI2
